Paper: PMC12139281
Source: Rummagene, which extracts columns of genes from supplementary tables. Genes are given as human symbols even where the study used another organism, and not in the table's order.

Column: 12896_2025_Article_980.nxml-Table_5-Unnamed_0
Genes (9): AR, CYP2D6, GLUL, IL6, MMP1, NR3C2, PGR, SERPINA6, SHBG
